Paper: PMC5260991
Source: Rummagene, which extracts columns of genes from supplementary tables. Genes are given as human symbols even where the study used another organism, and not in the table's order.

Column: cddis2016375a.nxml--Gene
Caption: 7900 Sequence Detector (Applied Biosystems, Warrington, UK). The primers sequences used are listed in **Table 1**  Characteristics of primers used for qRT-PCRMRC1MRC2CLEC4MPTAFRGAPDH
Genes (5): CLEC4M, GAPDH, MRC1, MRC2, PTAFR
